Paper: PMC12455977 (part 6 of 7)
Gene lists read by software from the paper's tables and supplementary files (Rummagene). Names were converted to human gene symbols, whatever the organism studied; row order is not kept.

Column: jvi.00829-25-s0003.xlsx-Supplementary_table_3C-Unnamed_4
Genes (1823): AAMP AARS1 AASDHPPT ABCC3 ABCE1 ABCF1 ABHD12 ABHD13 ABHD14B ABHD17B ABLIM1 ABO ABRACL ABRAXAS2 ACAA1 ACAT1 ACBD3 ACE ACER1 ACO1 ACOT1 ACP1 ACP3 ACTBL2 ACTR10 ACY1 ACYP1 ADA ADAM15 ADAM17 ADAM23 ADCY10 ADD1 ADD3 ADGRA2 ADGRL2 ADI1 ADISSP ADK ADPGK ADPRS ADSL AFAP1L2 AFDN AFF1 AFTPH AGFG1 AGL AGO1 AGO2 AGPS AGTRAP AHCYL2 AHNAK2 AHSA1 AIDA AIFM2 AIMP1 AIMP2 AIP AK1 AKAP10 AKAP12 AKR1B10 AKR1C2 AKTIP ALAD ALDH3A1 ALDH3A2 ALDH7A1 ALKBH3 ALYREF AMDHD2 AMPD2 ANKFY1 ANKH ANKRD13A ANTXR1 ANTXR2 AP1AR AP1G1 AP1G2 AP1M1 AP1M2 AP1S1 AP1S2 AP1S3 AP2A2 AP2M1 AP2S1 AP3B1 AP3M1 AP3M2 AP3S1 AP4E1 AP4M1 AP4S1 AP5B1 APH1A APIP APLP2 APOE APPL1 APRT ARF1 ARF5 ARFGAP1 ARFGAP2 ARFGEF1 ARFGEF2 ARFIP1 ARFIP2 ARFRP1 ARHGAP18 ARHGAP26 ARHGAP42 ARHGDIB ARHGEF37 ARIH1 ARL1 ARL15 ARL2BP ARL3 ARL8A ARMH3 ARPC3 ARPC5L ARPP19 ARRDC1 ASCC1 ASCC2 ASF1A ASL ASNS ATG3 ATG5 ATG9A ATL3 ATP11B ATP11C ATP13A3 ATP2C1 ATP6V0A2 ATP6V0C ATP7A ATP9A ATP9B ATXN10 ATXN2L AVL9 B3GNT2 B4GALT1 B4GALT4 BABAM2 BAG2 BAG4 BAG5 BAG6 BAIAP2L1 BCAR1 BCAT1 BCL10 BCL2L1 BCL2L13 BDH2 BET1 BET1L BICD2 BID BIN3 BKGD BLOC1S2 BLVRA BLVRB BOLA2B BPGM BPNT1 BPNT2 BRCC3 BRI3BP BROX BSDC1 BTF3 BTF3L4 BTN2A1 BTN3A2 BUB3 BUD31 BZW1 C10orf71 C11orf68 C17orf75 C19orf33 C1GALT1 C1GALT1C1 C1orf116 C2CD5 C2orf69 C5orf15 C9orf78 CACFD1 CACYBP CALHM2 CAMSAP2 CAMSAP3 CANT1 CAP2 CAPN5 CAPNS1 CAPNS2 CARD10 CARHSP1 CARM1 CARMIL1 CARNMT1 CASC3 CASP3 CASP6 CBFB CBL CBR3 CBX3 CC2D1A CC2D1B CCDC124 CCDC126 CCDC186 CCDC22 CCDC25 CCDC33 CCDC43 CCDC50 CCDC6 CCDC9 CCDC93 CCDC9B CCNB1 CCNB2 CCNL1 CD1D CD200 CD248 CD2AP CD36 CD46 CD68 CD99 CD99L2 CDC16 CDC27 CDC50A CDH11 CDH3 CDIPT CDK1 CDK6 CDSN CDV3 CEMIP2 CERT1 CES2 CETN2 CFAP20 CFAP70 CFDP1 CGN CHMP1A CHMP1B CHMP2A CHMP2B CHMP3 CHMP4A CHMP4C CHMP5 CHORDC1 CHRM2 CHST14 CIAO2A CIAPIN1 CIB1 CIRBP CKAP5 CKB CKS1B CLCA2 CLCN3 CLDN12 CLDN7 CLDN8 CLEC16A CLEC2B CLIC4 CLINT1 CLIP1 CLMP CLNS1A CLPTM1L CLTA CLTB CLUH CMBL CMPK1 CMTM3 CMTM4 CMTM6 CMTM8 CNBP CNIH4 CNN1 CNN2 CNN3 CNNM4 CNOT1 CNOT10 CNOT11 CNOT3 CNOT4 CNOT7 CNOT9 CNP CNPY2 CNRIP1 CNTN1 COASY COG1 COG3 COG5 COG8 COL17A1 COL1A1 COL7A1 COLGALT1 COMMD10 COMMD2 COMMD3 COMMD4 COMMD5 COMMD7 COMMD9 COMT COPB1 COPG1 COPS2 COPS4 COPS5 COPS6 COPS7A COPS7B COPS8 CPD CPM CPNE2 CPSF6 CPSF7 CRABP2 CRB3 CRIP1 CRIP2 CRK CRKL CROT CRTAP CRYAB CRYBG1 CRYZ CRYZL1 CSK CSNK1D CSNK2B CSPG4 CSRP2 CSTA CSTB CSTF3 CTNNBL1 CTPS1 CTSA CTSC CUL1 CUL2 CUL4B CUL5 CUTA CUX1 CUX2 CWC27 CWF19L1 CYB561 CYB561D1 CYB561D2 CYB5R2 CYGB CYSTM1 CZIB DAB2 DAGLA DAGLB DAZAP1 DBN1 DBR1 DCAF7 DCBLD1 DCBLD2 DCPS DCTD DCTN1 DCTN2 DCTN3 DCTN4 DCTN5 DCTPP1 DCUN1D1 DCXR DDAH1 DDAH2 DDI2 DDR2 DDT DDX1 DDX17 DDX3X DDX42 DDX5 DENR DHX15 DHX29 DHX36 DIP2B DLG2 DNAJA1 DNAJB1 DNAJB2 DNAJB4 DNAJC13 DNAJC17 DNAJC3 DNAJC7 DNAJC8 DNASE1L1 DNM2 DNPEP DNPH1 DOP1A DOP1B DPCD DPP9 DR1 DRAP1 DRG1 DSC3 DSTYK DTD1 DUOX1 DUSP11 DUSP14 DUSP23 DUSP3 DUT DYM DYNC1H1 DYNC1LI1 DYNC1LI2 DYNLT1 DYNLT3 DYSF ECPAS EDF1 EEA1 EEF1E1 EFCAB14 EFHD1 EFL1 EFNA5 EFNB2 EFR3A EFTUD2 EHBP1L1 EHD3 EIF1 EIF1AD EIF1AX EIF2A EIF2B1 EIF2B2 EIF3C EIF3H EIF4A2 EIF4A3 EIF4B EIF4E EIF4E2 EIF4G2 EIF5B EIPR1 ELAVL1 ELMO2 ELOB ELOC ELP6 EMB EMC2 EMC7 EMD EMG1 EML2 ENAH ENO2 ENO3 ENOPH1 ENPP1 ENPP4 ENSA ENTPD1 ENTPD3 EPB41L2 EPB41L3 EPHA1 EPHB2 EPHX2 EPN1 EPN2 EPPK1 EPS15 EPS15L1 EPS8L2 ERAP1 ERGIC2 ERGIC3 ESD EVA1A EVA1B EVI5L EWSR1 EXOC2 EXOC3 EXOC4 EXOC5 EXOC6B EXOC7 EXOC8 EXOSC2 EXOSC4 EXOSC7 EXOSC8 F3 FABP3 FABP4 FABP5 FAF1 FAHD1 FAM107B FAM114A1 FAM114A2 FAM120A FAM174A FAM177A1 FAM219B FAM234B FAM3C FAM91A1 FAR1 FAS FAT1 FAT4 FBLN1 FBP2 FBXL20 FBXO3 FBXO7 FCGRT FCHO2 FERMT2 FEZ2 FGFBP1 FHIP1A FHIP2A FHL1 FIBP FILIP1 FIS1 FKBP15 FLII FMR1 FN3KRP FNBP1L FNTA FNTB FOCAD FRRS1 FRYL FSTL1 FTH1 FTL FTO FUBP1 FUBP3 FURIN FXYD3 FZD1 FZD2 G3BP2 GABARAP GABARAPL1 GAK GALE GALM GALNT1 GALNT3 GALNT5 GALNT7 GAN GART GATD1 GBF1 GBP1 GBP6 GCLC GCLM GDA GDE1 GET3 GET4 GFPT1 GGA3 GGPS1 GGT5 GGT7 GIGYF2 GINS4 GIPC1 GJB5 GLB1L2 GLIPR1 GLIPR2 GLMN GLO1 GLT8D1 GLT8D2 GLTP GMFB GMPPA GMPPB GMPR2 GMPS GNAI1 GNAO1 GNB1L GNB4 GNPDA2 GNPNAT1 GOLGA1 GOLGA4 GOLGA5 GOLGB1 GOLIM4 GOLM1 GOLM2 GOLPH3 GOLPH3L GORAB GORASP2 GOSR1 GPHN GPN1 GPR107 GPR108 GPR176 GPS1 GPX2 GPX4 GRB2 GRHPR GRIPAP1 GSK3A GSK3B GSPT1 GSPT2 GSTM2 GSTM3 GSTT1 GSTZ1 GUSB GYPC H1-8 H6PD HACD4 HACL2 HAGH HAT1 HBB HCFC1 HCFC2 HDDC2 HDGFL2 HDHD2 HEATR5A HEATR5B HFE HGS HIF1AN HIKESHI HINT1 HIP1R HMBS HMGB1 HMGCS1 HMOX2 HNRNPA0 HNRNPA1 HNRNPA3 HNRNPDL HNRNPF HNRNPH1 HNRNPH3 HNRNPL HNRNPM HNRNPU HOMER2 HOMER3 HOOK1 HOOK3 HRAS HRNR HS1BP3 HS2ST1 HSPA2 HSPA4L HSPBP1 HTATIP2 HTT HUWE1 HYPK IAH1 IARS1 IBTK ICAM5 ICOSLG IDI1 IER3IP1 IFI35 IFITM2 IFITM3 IFT25 IGBP1 IGF1R IGFBP7 IGSF8 IK IL18 IL1RN ILK ILKAP IMPA1 IMPDH2 INF2 INPP1 INPP4B INPP5A INPPL1 IPO4 IPO9 IRF3 ISG15 IST1 ITFG1 ITGA8 ITGB8 ITM2B ITPA ITSN1 ITSN2 JAGN1 JAM3 JMJD7 JPT1 JPT2 JTB KATNAL2 KCNAB2 KCNK1 KCTD5 KCTD9 KDELR1 KDELR2 KDELR3 KHDRBS1 KHDRBS2 KHDRBS3 KHSRP KIAA0319L KIAA0930 KIAA1217 KIAA1549L KIAA2013 KIDINS220 KIF2A KIF5B KLC1 KLC2 KLC3 KLC4 KNTC1 KPNA2 KPNA3 KPNA4 KRT13 KRT15 KRT19 KRT33A KRT34 KRT35 KRT4 KRT80 KRT86 KYAT3 LACTB2 LAMA4 LAMTOR2 LAMTOR3 LAMTOR4 LANCL1 LANCL2 LARP1 LCP1 LDLR LENG1 LEPROT LEPROTL1 LGALS3 LGALS7B LGALS8 LGSN LHFPL2 LHPP LIG1 LIMA1 LIN7C LMAN2L LMBRD2 LMCD1 LMO7 LOC102723971 LPAR1 LPAR2 LPP LRATD2 LRBA LRRC1 LRRC15 LRRC32 LRRC40 LRRC47 LRRC8C LRRC8E LRRFIP1 LRRFIP2 LRRN4CL LRSAM1 LSM12 LSM14A LSM14B LSM2 LSM7 LSM8 LSR LUZP1 LXN LYN LYPD3 LYPLA1 LYPLAL1 LZIC LZTFL1 MACF1 MAD2L1 MAGOHB MANF MAP1B MAP1LC3A MAPK15 MAPRE3 MARCKSL1 MARK2 MARS1 MARVELD1 MARVELD2 MARVELD3 MAT2B MATR3 MB21D2 MBP MCTS1 MDN1 MEMO1 MESD METTL25B METTL26 METTL5 MFSD1 MFSD6 MFSD8 MGAT2 MGLL MGST1 MGST2 MICALL1 MIEN1 MIF MINK1 MINPP1 MIOS MITD1 MKLN1 MMP2 MOB1A MOB1B MOB4 MON1A MON1B MON2 MPRIP MRAS MRGPRF MRI1 MSRA MTDH MTM1 MTMR12 MTMR6 MTMR9 MTOR MTPN MTR MTREX MVB12A MVD MXRA8 MYCBP MYG1 MYH10 MYO1B MYO1D MYO1E MYO3A MYO5B MYO6 MYORG NAA10 NAA25 NAA40 NAA50 NADSYN1 NAE1 NAGPA NAPG NAPRT NASP NAXE NCK1 NCK2 NCS1 NDE1 NDFIP1 NDOR1 NDRG2 NDRG4 NDUFAF4 NECAP1 NECAP2 NECTIN2 NECTIN3 NECTIN4 NEDD1 NEDD4 NEDD8 NEXN NF2 NFASC NFATC2IP NHERF2 NHLRC3 NHSL1 NIF3L1 NINJ1 NIPA2 NIPAL1 NIPAL4 NIPSNAP3A NIT1 NLE1 NLN NME7 NMI NMT1 NOL3 NOLC1 NONO NOP16 NOTCH2 NPC2 NPEPL1 NPLOC4 NPR2 NQO2 NR2C2AP NRBP1 NRDC NRP1 NRP2 NT5C NT5C2 NT5DC1 NTMT1 NUCKS1 NUDCD3 NUDT1 NUDT13 NUDT15 NUDT16 NUDT16L1 NUDT18 NUDT21 NUDT3 NUP214 NUTF2 NXN OAS1 OFD1 OGA OGFOD1 OGFR ORAI1 OSBPL11 OSBPL1A OSBPL9 OSGEP OSTF1 OSTM1 OXR1 OXSR1 OXTR PAAF1 PABPC4L PACC1 PACS1 PAFAH1B2 PAFAH1B3 PAIP1 PAK2 PALLD PALM2AKAP2 PALS1 PAM PANX1 PARD3 PARP4 PARVA PATL1 PAWR PAXX PBDC1 PCBD1 PCBP2 PCDH1 PCK1 PCMT1 PCNP PCNX3 PCSK5 PCYT1A PCYT2 PDCD1LG2 PDCD5 PDCL3 PDE6D PDLIM2 PDLIM4 PDLIM5 PDLIM7 PDXK PEA15 PEF1 PEX11B PFAS PFDN2 PFKL PFKM PFKP PGAP6 PGLS PGM2L1 PGM3 PGP PGRMC1 PHAX PHLDB1 PHLDB2 PHPT1 PI4K2B PI4KA PI4KB PICALM PIGG PIK3C3 PIN1 PIN4 PIP4K2A PIR PITHD1 PLAA PLAUR PLCB3 PLCB4 PLCD1 PLCD3 PLCG1 PLCXD3 PLEKHO2 PLLP PLOD3 PLPBP PLPP2 PLPP3 PLSCR4 PLXDC2 PLXNB1 PLXNC1 PLXND1 PMM2 PNPO POLD1 POLR2G PON2 POTEE POTEF POTEI POTEJ PPAT PPCS PPFIBP1 PPIC PPIH PPIL1 PPIL2 PPIL3 PPM1A PPM1B PPM1F PPM1H PPP1CC PPP1R12A PPP1R13L PPP1R14B PPP1R18 PPP1R2 PPP1R21 PPP2CB PPP2R5A PPP2R5C PPP2R5D PPP2R5E PPP3CA PPP5C PPP6C PPP6R3 PPT1 PPWD1 PQBP1 PRDM6 PREP PREPL PRKAA1 PRKACA PRKAR1A PRKAR2A PRMT5 PROCR PRPF18 PRPF19 PRPSAP1 PRPSAP2 PRR15 PRRC1 PRRC2B PRRC2C PSMB10 PSMC1 PSMC3 PSMC5 PSMC6 PSMD11 PSMD12 PSMD13 PSMD14 PSMD3 PSMD4 PSMD9 PSME3IP1 PSMF1 PSMG1 PSMG2 PSPC1 PSPH PSTPIP2 PTBP2 PTER PTGR1 PTK2 PTMS PTP4A1 PTP4A2 PTPN11 PTPN23 PTPN6 PTPRG PTPRK PTPRM PTRH2 PURA PURB PWP1 PXMP2 PYCARD PYM1 PZP QDPR QNG1 QPRT QSOX2 QTRT1 QTRT2 RAB11A RAB11FIP4 RAB12 RAB13 RAB15 RAB18 RAB22A RAB23 RAB27A RAB2B RAB32 RAB33B RAB34 RAB38 RAB3A RAB3D RAB3GAP1 RAB3GAP2 RAB4A RAB4B RAB5A RAB6B RAB6C RAB7B RAB8A RAB8B RAB9A RABAC1 RABEP1 RABEP2 RABGAP1 RABGEF1 RABGGTA RABL6 RAC2 RAD23A RAD23B RAE1 RAI1 RAI14 RANBP3 RANBP6 RAP1A RAP1GDS1 RAP2C RASA1 RASA3 RASAL1 RBBP7 RBKS RBM14 RBM22 RBM3 RBM33 RBSN RBX1 RCN2 REEP3 RELCH RETREG3 REXO2 RHEB RHOB RHOC RHOG RHOT2 RIC8A RILPL1 RMC1 RNASEL RNF11 RNF149 RNH1 ROCK2 RPA3 RPAP3 RPIA RPL18A RPS19BP1 RPS21 RPS27 RPS8 RPTOR RTCB RTRAF RUFY1 RWDD1 S100A13 S100A2 S1PR2 S1PR5 SAAL1 SAE1 SAGE1 SAP30BP SAR1A SAR1B SARNP SBDS SCAI SCAMP1 SCAMP4 SCFD2 SCRN1 SCRN2 SCYL1 SCYL2 SDCBP2 SEC13 SEC14L2 SEC23B SEC23IP SEC24A SEC24B SEC24D SEC31A SEC61B SEC63 SEH1L SELENBP1 SEMA4B SEMA6D SEPHS1 SEPHS2 SEPTIN11 SEPTIN8 SERINC5 SERPINB12 SERPINB7 SERPINB8 SETD3 SETD7 SFT2D2 SFT2D3 SGCB SGCD SGCE SGF29 SGMS1 SGTA SH3BGRL SH3BGRL3 SH3BP1 SH3BP5L SH3GL1 SH3GLB1 SH3KBP1 SH3PXD2B SH3YL1 SHB SHC1 SHISA4 SHMT1 SHOC2 SHTN1 SIRPA SIRT2 SKIC8 SLC11A2 SLC12A4 SLC15A4 SLC16A2 SLC18B1 SLC1A1 SLC20A1 SLC20A2 SLC22A15 SLC22A4 SLC26A2 SLC26A6 SLC2A10 SLC2A13 SLC2A4 SLC30A1 SLC30A7 SLC33A1 SLC35A1 SLC35A2 SLC35A5 SLC35B1 SLC35B2 SLC35C1 SLC35E1 SLC35E2B SLC35F2 SLC35F6 SLC35H1 SLC36A4 SLC37A3 SLC38A1 SLC38A10 SLC38A12 SLC39A1 SLC39A10 SLC39A3 SLC39A9 SLC43A3 SLC46A1 SLC46A3 SLC49A4 SLC4A2 SLC4A7 SLC50A1 SLC5A6 SLC71A1 SLC7A8 SLC8A1 SLC9A6 SLC9A7 SLC9A8 SLC9D1 SLCO3A1 SLIT1 SLK SMAD4 SMAP1 SMG8 SMG9 SMPDL3B SMS SMU1 SMURF1 SNAP29 SNCA SNCG SND1 SNF8 SNRPA SNRPA1 SNRPD1 SNRPE SNTB1 SNTB2 SNW1 SNX1 SNX12 SNX18 SNX2 SNX27 SNX3 SNX4 SNX5 SNX6 SNX8 SNX9 SOAT1 SORBS3 SORCS2 SORL1 SORT1 SPAG7 SPAG9 SPAST SPCS3 SPECC1 SPG21 SPICE1 SPINT1 SPINT2 SPNS1 SPR SPRR1B SPRYD7 SQSTM1 SRA1 SRC SRGAP1 SRI SRM SRP19 SRP9 SRPK2 SRSF1 ST14 ST3GAL4 ST6GALNAC2 STAB2 STAM STAM2 STAMBP STAP2 STARD3 STARD3NL STAT1 STAU1 STIMATE STK10 STK24 STK3 STRAP STRN STUB1 STX10 STX12 STX16 STX2 STX5 STX8 STXBP1 STXBP2 STXBP5 SUGT1 SUMF2 SV2A SVIL SWAP70 SYAP1 SYNGR1 SYNGR3 SYNRG SYPL2 SYS1 SYT1 SYT5 SYTL1 SYTL3 SZT2 TAB1 TACC2 TAF15 TAGLN2 TARBP1 TATDN1 TAX1BP3 TBC1D13 TBC1D20 TBC1D22A TBC1D23 TBCA TBCB TCEA1 TCHH TDRD3 TECTA TENM3 TERB1 TES TFG TFPI TGFB1I1 TGFBI TGFBRAP1 TGOLN2 THBD THG1L THUMPD1 TIA1 TIAL1 TIGAR TIMP2 TINAGL1 TIPRL TJP1 TJP2 TKFC TM2D2 TMED4 TMEM119 TMEM123 TMEM127 TMEM134 TMEM161A TMEM165 TMEM167A TMEM168 TMEM181 TMEM184B TMEM205 TMEM219 TMEM222 TMEM230 TMEM243 TMEM259 TMEM267 TMEM45B TMEM47 TMEM50B TMEM51 TMEM54 TMEM63A TMEM63B TMEM87A TMEM87B TMEM9 TMEM94 TMEM9B TMOD2 TMOD3 TMPO TMPRSS11E TMSB10 TMX4 TNFRSF10B TNFSF13B TNFSF9 TNPO1 TOLLIP TOM1 TOM1L1 TOM1L2 TOMM34 TP53I3 TPD52L1 TPM1 TPMT TPP1 TPRG1L TPT1 TRAPPC1 TRAPPC10 TRAPPC12 TRAPPC2L TRAPPC3 TRAPPC4 TRAPPC5 TRAPPC6B TRAPPC8 TRAPPC9 TRHDE TRIM10 TRIM25 TRIM29 TRIM4 TRIOBP TRIP10 TRIP6 TRMT112 TRMT61A TRNT1 TRPM4 TSG101 TSLIG1 TSLIG3A TSNAX TSPAN13 TSPAN6 TTC1 TTC39C TTLL12 TUBB4B TUBB6 TUBE1 TUBGCP2 TUBGCP3 TUBGCP4 TUBGCP6 TWF1 TWF2 TXLNA TXLNG TXNDC17 TXNL4A U2AF2 UAP1 UAP1L1 UBA3 UBA6 UBAP2L UBE2A UBE2G1 UBE2H UBE2I UBE2K UBE2M UBE2N UBE2O UBE2R2 UBE2V1 UBE2Z UBE4B UBFD1 UBIAD1 UBL4A UBLCP1 UBQLN1 UBR4 UBXN1 UCHL3 UCHL5 UEVLD UFC1 UFD1 UFM1 UGDH ULBP2 ULBP3 UMPS UNC45A UPF1 UPF2 UPF3B URM1 UROD USP14 USP15 USP22 USP32 USP47 USP7 USP8 USP9X USP9Y UTRN UXT VAC14 VAMP2 VAMP4 VAMP5 VAMP8 VARS1 VASN VAV2 VBP1 VIPAS39 VPS11 VPS13A VPS13C VPS16 VPS18 VPS26B VPS26C VPS28 VPS29 VPS33A VPS33B VPS35L VPS36 VPS45 VPS4A VPS50 VPS51 VPS52 VPS53 VSIG10 VSIR VTI1A VTI1B VTN WASF2 WASHC2A WASHC2C WASHC3 WASHC4 WASHC5 WASL WBP11 WBP2 WDFY1 WDR11 WDR13 WDR20 WDR45B WDR48 WDR77 WIPF2 WLS WWC2 XPNPEP1 XPNPEP3 XPO6 XPOT XRN1 YARS1 YBX3 YIF1A YIF1B YIPF1 YIPF3 YIPF4 YIPF6 YTHDF2 YTHDF3 ZC3H15 ZDHHC12 ZDHHC13 ZDHHC17 ZDHHC20 ZDHHC21 ZDHHC3 ZDHHC7 ZFPL1 ZFYVE16 ZFYVE19 ZMAT2 ZNF154 ZNF207 ZNF598 ZNF706 ZPR1 ZW10 ZWILCH ZYX

Column: jvi.00829-25-s0003.xlsx-Supplementary_table_3C-Unnamed_11
Genes (1869): AAMP AARS1 AASDHPPT ABCC3 ABCE1 ABCF1 ABHD12 ABHD13 ABHD14B ABHD17B ABLIM1 ABO ABRACL ABRAXAS2 ACAA1 ACAT1 ACBD3 ACE ACER1 ACO1 ACOT1 ACP1 ACP3 ACTBL2 ACTR10 ACY1 ACYP1 ADA ADAM15 ADAM17 ADAM23 ADCY10 ADD1 ADD3 ADGRA2 ADGRL2 ADI1 ADISSP ADK ADPGK ADPRS ADSL AFAP1L2 AFDN AFF1 AFTPH AGFG1 AGL AGO1 AGO2 AGPS AGTRAP AHCYL1 AHCYL2 AHNAK2 AHSA1 AIDA AIFM2 AIMP1 AIMP2 AIP AK1 AKAP10 AKAP12 AKR1B10 AKR1C2 AKR1C3 AKTIP ALAD ALDH3A1 ALDH3A2 ALDH7A1 ALKBH3 ALYREF AMDHD2 AMPD2 ANKFY1 ANKH ANKRD13A ANTXR1 ANTXR2 AP1AR AP1G1 AP1G2 AP1M1 AP1M2 AP1S1 AP1S2 AP1S3 AP2A2 AP2M1 AP2S1 AP3B1 AP3M1 AP3M2 AP3S1 AP4E1 AP4M1 AP4S1 AP5B1 APH1A APIP APLP2 APOE APPL1 APRT ARF1 ARF5 ARFGAP1 ARFGAP2 ARFGEF1 ARFGEF2 ARFIP1 ARFIP2 ARFRP1 ARHGAP18 ARHGAP26 ARHGAP42 ARHGDIB ARHGEF37 ARIH1 ARL1 ARL15 ARL2BP ARL3 ARL8A ARMH3 ARPC3 ARPC5L ARPP19 ARRDC1 ASCC1 ASCC2 ASF1A ASL ASNS ATG3 ATG5 ATG9A ATL3 ATP11B ATP11C ATP13A3 ATP2C1 ATP6V0A2 ATP6V0C ATP7A ATP9A ATP9B ATXN10 ATXN2L AVL9 B3GNT2 B4GALT1 B4GALT4 BABAM2 BAG2 BAG4 BAG5 BAG6 BAIAP2L1 BCAR1 BCAT1 BCL10 BCL2L1 BCL2L13 BDH2 BET1 BET1L BICD2 BID BIN3 BKGD BLOC1S2 BLVRA BLVRB BNIP2 BOLA2B BPGM BPNT1 BPNT2 BRCC3 BRI3BP BROX BSDC1 BTF3 BTF3L4 BTN2A1 BTN3A2 BUB3 BUD31 BZW1 C10orf71 C11orf68 C17orf75 C19orf33 C1GALT1 C1GALT1C1 C1orf116 C2CD5 C2orf69 C4A C5orf15 C9orf78 CACFD1 CACYBP CALB1 CALHM2 CAMSAP2 CAMSAP3 CANT1 CAP2 CAPN5 CAPNS1 CAPNS2 CARD10 CARHSP1 CARM1 CARMIL1 CARNMT1 CASC3 CASP3 CASP6 CBFB CBL CBR3 CBX3 CBX6 CC2D1A CC2D1B CCDC124 CCDC126 CCDC186 CCDC22 CCDC25 CCDC33 CCDC43 CCDC50 CCDC6 CCDC9 CCDC93 CCDC9B CCNB1 CCNB2 CCNL1 CCZ1B CD1D CD200 CD248 CD2AP CD36 CD46 CD68 CD99 CD99L2 CDC16 CDC27 CDC50A CDH11 CDH3 CDIPT CDK1 CDK2 CDK6 CDSN CDV3 CEMIP2 CERT1 CES2 CETN2 CFAP20 CFAP70 CFDP1 CGN CHMP1A CHMP1B CHMP2A CHMP2B CHMP3 CHMP4A CHMP4C CHMP5 CHORDC1 CHRM2 CHST14 CIAO2A CIAPIN1 CIB1 CIRBP CKAP5 CKB CKS1B CLCA2 CLCN3 CLDN12 CLDN7 CLDN8 CLEC16A CLEC2B CLIC4 CLINT1 CLIP1 CLMP CLNS1A CLPTM1L CLTA CLTB CLUH CMBL CMPK1 CMTM3 CMTM4 CMTM6 CMTM8 CNBP CNIH4 CNN1 CNN2 CNN3 CNNM4 CNOT1 CNOT10 CNOT11 CNOT3 CNOT4 CNOT7 CNOT9 CNP CNPY2 CNRIP1 CNTN1 COASY COG1 COG3 COG5 COG8 COL17A1 COL1A1 COL7A1 COLGALT1 COMMD10 COMMD2 COMMD3 COMMD4 COMMD5 COMMD7 COMMD9 COMT COPB1 COPG1 COPS2 COPS4 COPS5 COPS6 COPS7A COPS7B COPS8 CPD CPM CPNE2 CPSF6 CPSF7 CRABP2 CRB3 CRIP1 CRIP2 CRK CRKL CROT CRTAP CRYAB CRYBG1 CRYZ CRYZL1 CSK CSNK1D CSNK1G2 CSNK2B CSPG4 CSRP2 CSTA CSTB CSTF3 CTBP2 CTNNBL1 CTPS1 CTSA CTSC CUL1 CUL2 CUL4B CUL5 CUTA CUX1 CUX2 CWC27 CWF19L1 CYB561 CYB561D1 CYB561D2 CYB5R2 CYGB CYSTM1 CYTH3 CZIB DAB2 DAGLA DAGLB DAZAP1 DBN1 DBR1 DCAF7 DCBLD1 DCBLD2 DCPS DCTD DCTN1 DCTN2 DCTN3 DCTN4 DCTN5 DCTPP1 DCUN1D1 DCXR DDAH1 DDAH2 DDI2 DDR2 DDT DDX1 DDX17 DDX3X DDX42 DDX5 DENR DHX15 DHX29 DHX36 DIP2B DLG2 DNAJA1 DNAJB1 DNAJB2 DNAJB4 DNAJC13 DNAJC17 DNAJC3 DNAJC7 DNAJC8 DNASE1L1 DNM2 DNPEP DNPH1 DOP1A DOP1B DPCD DPP9 DR1 DRAP1 DRG1 DSC3 DSTYK DTD1 DUOX1 DUSP11 DUSP14 DUSP23 DUSP3 DUT DYM DYNC1H1 DYNC1LI1 DYNC1LI2 DYNLL1 DYNLRB2 DYNLT1 DYNLT3 DYSF ECPAS EDF1 EEA1 EEF1E1 EFCAB14 EFHD1 EFL1 EFNA5 EFNB2 EFR3A EFTUD2 EGLN1 EHBP1L1 EHD3 EIF1 EIF1AD EIF1AX EIF1AY EIF2A EIF2B1 EIF2B2 EIF3C EIF3H EIF4A2 EIF4A3 EIF4B EIF4E EIF4E2 EIF4G2 EIF5B EIPR1 ELAVL1 ELMO2 ELOB ELOC ELP6 EMB EMC2 EMC7 EMD EMG1 EML2 ENAH ENO2 ENO3 ENOPH1 ENPP1 ENPP4 ENPP7 ENSA ENTPD1 ENTPD3 EPB41L2 EPB41L3 EPHA1 EPHB2 EPHB3 EPHX2 EPN1 EPN2 EPPK1 EPS15 EPS15L1 EPS8L2 ERAP1 ERGIC2 ERGIC3 ERLIN1 ESD EVA1A EVA1B EVI5L EWSR1 EXOC2 EXOC3 EXOC4 EXOC5 EXOC6B EXOC7 EXOC8 EXOSC2 EXOSC4 EXOSC7 EXOSC8 F3 FABP3 FABP4 FABP5 FAF1 FAHD1 FAM107B FAM114A1 FAM114A2 FAM120A FAM174A FAM177A1 FAM219B FAM234B FAM3C FAM91A1 FAR1 FAS FAT1 FAT4 FBLN1 FBP2 FBXL20 FBXO3 FBXO7 FCGRT FCHO2 FERMT2 FEZ2 FGFBP1 FHIP1A FHIP2A FHL1 FIBP FILIP1 FIS1 FKBP15 FLII FMNL3 FMR1 FN3KRP FNBP1L FNTA FNTB FOCAD FRRS1 FRYL FSTL1 FTH1 FTL FTO FUBP1 FUBP3 FURIN FXYD3 FZD1 FZD2 G3BP2 GABARAP GABARAPL1 GAK GALE GALM GALNT1 GALNT3 GALNT5 GALNT7 GAN GART GATD1 GBF1 GBP1 GBP6 GCLC GCLM GDA GDE1 GET3 GET4 GFPT1 GGA3 GGPS1 GGT5 GGT7 GIGYF2 GINS4 GIPC1 GJB5 GLB1L2 GLIPR1 GLIPR2 GLMN GLO1 GLT8D1 GLT8D2 GLTP GMFB GMPPA GMPPB GMPR2 GMPS GNAI1 GNAO1 GNB1L GNB4 GNPDA2 GNPNAT1 GOLGA1 GOLGA4 GOLGA5 GOLGB1 GOLIM4 GOLM1 GOLM2 GOLPH3 GOLPH3L GORAB GORASP2 GOSR1 GPHN GPN1 GPR107 GPR108 GPR176 GPS1 GPX2 GPX4 GRB2 GRHPR GRIPAP1 GSK3A GSK3B GSPT1 GSPT2 GSTM2 GSTM3 GSTT1 GSTZ1 GUSB GYPC H1-8 H3C12 H6PD HACD4 HACL2 HAGH HAT1 HBB HCFC1 HCFC2 HDDC2 HDGFL2 HDHD2 HEATR5A HEATR5B HFE HGS HIF1AN HIKESHI HINT1 HIP1R HMBS HMGB1 HMGCS1 HMOX2 HNRNPA0 HNRNPA1 HNRNPA3 HNRNPDL HNRNPF HNRNPH1 HNRNPH3 HNRNPL HNRNPM HNRNPU HOMER2 HOMER3 HOOK1 HOOK3 HRAS HRNR HS1BP3 HS2ST1 HSPA2 HSPA4L HSPBP1 HTATIP2 HTT HUWE1 HYPK IAH1 IARS1 IBTK ICAM5 ICOSLG IDI1 IER3IP1 IFI35 IFITM2 IFITM3 IFT25 IGBP1 IGF1R IGFBP7 IGSF8 IK IL18 IL1RN ILK ILKAP IMPA1 IMPDH2 INF2 INPP1 INPP4B INPP5A INPPL1 IPO4 IPO9 IRF3 ISG15 IST1 ITFG1 ITGA8 ITGB8 ITM2B ITPA ITSN1 ITSN2 JAGN1 JAM3 JMJD7 JPT1 JPT2 JTB KATNAL2 KCNAB2 KCNK1 KCTD21 KCTD5 KCTD9 KDELR1 KDELR2 KDELR3 KHDRBS1 KHDRBS2 KHDRBS3 KHSRP KIAA0319L KIAA0930 KIAA1217 KIAA1549L KIAA2013 KIDINS220 KIF2A KIF5B KLC1 KLC2 KLC3 KLC4 KNTC1 KPNA2 KPNA3 KPNA4 KRT13 KRT15 KRT19 KRT33A KRT34 KRT35 KRT4 KRT80 KRT86 KYAT3 LACTB2 LAMA4 LAMTOR2 LAMTOR3 LAMTOR4 LANCL1 LANCL2 LARP1 LCP1 LDLR LENG1 LEPROT LEPROTL1 LGALS3 LGALS7B LGALS8 LGSN LHFPL2 LHPP LIG1 LIMA1 LIN7C LMAN2L LMBRD2 LMCD1 LMO7 LOC102723971 LPAR1 LPAR2 LPP LRATD2 LRBA LRRC1 LRRC15 LRRC32 LRRC40 LRRC47 LRRC8C LRRC8E LRRFIP1 LRRFIP2 LRRN4CL LRSAM1 LSM12 LSM14A LSM14B LSM2 LSM7 LSM8 LSR LUZP1 LXN LYN LYPD3 LYPLA1 LYPLAL1 LZIC LZTFL1 MACF1 MAD2L1 MAGOHB MANF MAP1B MAP1LC3A MAP1LC3B2 MAP4K4 MAPK15 MAPRE3 MARCKSL1 MARK2 MARS1 MARVELD1 MARVELD2 MARVELD3 MAT2B MATR3 MB21D2 MBP MCTS1 MDN1 MEMO1 MESD METTL25B METTL26 METTL5 MFSD1 MFSD6 MFSD8 MGAT2 MGLL MGST1 MGST2 MICALL1 MIEN1 MIF MINK1 MINPP1 MIOS MITD1 MKLN1 MMP2 MOB1A MOB1B MOB4 MON1A MON1B MON2 MPRIP MRAS MRGPRF MRI1 MSRA MTDH MTM1 MTMR12 MTMR6 MTMR9 MTOR MTPN MTR MTREX MVB12A MVD MXRA8 MYCBP MYG1 MYH10 MYO1B MYO1D MYO1E MYO3A MYO5B MYO6 MYORG NAA10 NAA25 NAA40 NAA50 NADSYN1 NAE1 NAGPA NAPG NAPRT NASP NAXE NCK1 NCK2 NCS1 NDE1 NDFIP1 NDOR1 NDRG2 NDRG4 NDUFAF4 NECAP1 NECAP2 NECTIN2 NECTIN3 NECTIN4 NEDD1 NEDD4 NEDD8 NEXN NF2 NFASC NFATC2IP NHERF2 NHLRC3 NHSL1 NIF3L1 NINJ1 NIPA2 NIPAL1 NIPAL4 NIPSNAP3A NIT1 NLE1 NLN NME7 NMI NMT1 NOL3 NOLC1 NOMO3 NONO NOP16 NOTCH2 NPC2 NPEPL1 NPLOC4 NPR2 NQO2 NR2C2AP NRBP1 NRDC NRP1 NRP2 NT5C NT5C2 NT5DC1 NTMT1 NUCKS1 NUDCD3 NUDT1 NUDT13 NUDT15 NUDT16 NUDT16L1 NUDT18 NUDT21 NUDT3 NUP214 NUTF2 NXN OAS1 OFD1 OGA OGFOD1 OGFR ORAI1 OSBPL11 OSBPL1A OSBPL9 OSGEP OSTF1 OSTM1 OXR1 OXSR1 OXTR PAAF1 PABPC4L PACC1 PACS1 PAFAH1B2 PAFAH1B3 PAIP1 PAK2 PALLD PALM2AKAP2 PALS1 PAM PANX1 PARD3 PARP4 PARVA PATL1 PAWR PAXX PBDC1 PCBD1 PCBP2 PCDH1 PCDHB8 PCK1 PCMT1 PCNP PCNX3 PCSK5 PCYT1A PCYT2 PDCD1LG2 PDCD5 PDCL3 PDE6D PDLIM2 PDLIM4 PDLIM5 PDLIM7 PDXK PEA15 PEF1 PEX11B PFAS PFDN2 PFKL PFKM PFKP PGAP6 PGLS PGM2L1 PGM3 PGP PGRMC1 PHAX PHLDB1 PHLDB2 PHPT1 PI4K2B PI4KA PI4KB PICALM PIGG PIK3C3 PIN1 PIN4 PIP4K2A PIR PITHD1 PLAA PLAUR PLCB3 PLCB4 PLCD1 PLCD3 PLCG1 PLCXD3 PLEKHO2 PLLP PLOD3 PLPBP PLPP2 PLPP3 PLSCR4 PLXDC2 PLXNB1 PLXNC1 PLXND1 PMM2 PNPO POLD1 POLR2G PON2 POTEE POTEF POTEI POTEJ PPAT PPCS PPFIBP1 PPIC PPIH PPIL1 PPIL2 PPIL3 PPM1A PPM1B PPM1F PPM1H PPP1CC PPP1R12A PPP1R13L PPP1R14B PPP1R18 PPP1R2 PPP1R21 PPP2CB PPP2R5A PPP2R5C PPP2R5D PPP2R5E PPP3CA PPP5C PPP6C PPP6R3 PPT1 PPWD1 PQBP1 PRDM6 PREP PREPL PRKAA1 PRKACA PRKAG1 PRKAR1A PRKAR2A PRMT5 PROCR PRPF18 PRPF19 PRPSAP1 PRPSAP2 PRR15 PRRC1 PRRC2B PRRC2C PRSS1 PSMB10 PSMC1 PSMC3 PSMC5 PSMC6 PSMD11 PSMD12 PSMD13 PSMD14 PSMD3 PSMD4 PSMD9 PSME3IP1 PSMF1 PSMG1 PSMG2 PSPC1 PSPH PSTPIP2 PTBP2 PTER PTGR1 PTK2 PTMS PTP4A1 PTP4A2 PTPN11 PTPN23 PTPN6 PTPRG PTPRK PTPRM PTRH2 PURA PURB PWP1 PXMP2 PYCARD PYM1 PZP QDPR QNG1 QPRT QSOX2 QTRT1 QTRT2 RAB11A RAB11FIP4 RAB12 RAB13 RAB15 RAB18 RAB22A RAB23 RAB27A RAB2B RAB32 RAB33B RAB34 RAB38 RAB3A RAB3D RAB3GAP1 RAB3GAP2 RAB4A RAB4B RAB5A RAB6B RAB6C RAB7B RAB8A RAB8B RAB9A RABAC1 RABEP1 RABEP2 RABGAP1 RABGEF1 RABGGTA RABL6 RAC2 RAD23A RAD23B RAE1 RAI1 RAI14 RANBP17 RANBP3 RANBP6 RAP1A RAP1GDS1 RAP2C RASA1 RASA3 RASAL1 RBBP7 RBKS RBM14 RBM22 RBM3 RBM33 RBMX RBSN RBX1 RCN2 REEP3 RELCH RETREG3 REXO2 RHEB RHOB RHOC RHOG RHOT2 RIC8A RILPL1 RMC1 RNASEL RNF11 RNF149 RNH1 ROCK2 RPA3 RPAP3 RPIA RPL18A RPL39 RPS19BP1 RPS21 RPS27 RPS8 RPTOR RRAGB RRAGC RTCB RTRAF RUFY1 RWDD1 S100A13 S100A2 S1PR2 S1PR5 SAAL1 SAE1 SAGE1 SAP30BP SAR1A SAR1B SARNP SBDS SCAI SCAMP1 SCAMP4 SCFD2 SCRN1 SCRN2 SCYL1 SCYL2 SDCBP2 SEC13 SEC14L2 SEC23B SEC23IP SEC24A SEC24B SEC24D SEC31A SEC61B SEC63 SEH1L SELENBP1 SEMA4B SEMA6D SEPHS1 SEPHS2 SEPTIN11 SEPTIN8 SERINC5 SERPINB12 SERPINB3 SERPINB7 SERPINB8 SETD3 SETD7 SFT2D2 SFT2D3 SGCB SGCD SGCE SGF29 SGMS1 SGTA SH3BGRL SH3BGRL3 SH3BP1 SH3BP5L SH3GL1 SH3GLB1 SH3KBP1 SH3PXD2B SH3YL1 SHB SHC1 SHISA4 SHMT1 SHOC2 SHTN1 SIRPA SIRT2 SKIC8 SLC11A2 SLC12A4 SLC15A4 SLC16A2 SLC18B1 SLC1A1 SLC20A1 SLC20A2 SLC22A15 SLC22A4 SLC26A2 SLC26A6 SLC2A10 SLC2A13 SLC2A4 SLC30A1 SLC30A7 SLC33A1 SLC35A1 SLC35A2 SLC35A5 SLC35B1 SLC35B2 SLC35C1 SLC35E1 SLC35E2B SLC35F2 SLC35F6 SLC35H1 SLC36A4 SLC37A3 SLC38A1 SLC38A10 SLC38A12 SLC39A1 SLC39A10 SLC39A3 SLC39A9 SLC41A1 SLC43A3 SLC46A1 SLC46A3 SLC49A4 SLC4A2 SLC4A7 SLC50A1 SLC5A6 SLC71A1 SLC7A8 SLC8A1 SLC9A6 SLC9A7 SLC9A8 SLC9D1 SLCO3A1 SLIT1 SLK SMAD4 SMAD9 SMAP1 SMG8 SMG9 SMPDL3B SMS SMU1 SMURF1 SNAP29 SNCA SNCG SND1 SNF8 SNRPA SNRPA1 SNRPD1 SNRPE SNTB1 SNTB2 SNW1 SNX1 SNX12 SNX18 SNX2 SNX27 SNX3 SNX4 SNX5 SNX6 SNX8 SNX9 SOAT1 SORBS3 SORCS2 SORL1 SORT1 SPAG7 SPAG9 SPAST SPCS3 SPECC1 SPG21 SPICE1 SPINT1 SPINT2 SPNS1 SPR SPRR1B SPRYD7 SQSTM1 SRA1 SRC SRGAP1 SRI SRM SRP19 SRP9 SRPK2 SRSF1 ST14 ST3GAL4 ST6GALNAC2 STAB2 STAM STAM2 STAMBP STAP2 STARD3 STARD3NL STAT1 STAU1 STIMATE STK10 STK24 STK3 STRAP STRN STUB1 STX10 STX12 STX16 STX2 STX5 STX8 STXBP1 STXBP2 STXBP5 SUGT1 SUMF2 SUMO3 SV2A SVIL SWAP70 SYAP1 SYNGR1 SYNGR3 SYNRG SYPL2 SYS1 SYT1 SYT5 SYTL1 SYTL3 SZT2 TAB1 TACC2 TAF15 TAGLN2 TARBP1 TATDN1 TAX1BP3 TBC1D13 TBC1D20 TBC1D22A TBC1D23 TBCA TBCB TCEA1 TCHH TDRD3 TECTA TENM3 TERB1 TES TFG TFPI TGFB1I1 TGFBI TGFBRAP1 TGOLN2 THBD THG1L THUMPD1 TIA1 TIAL1 TIGAR TIMP2 TINAGL1 TIPRL TJP1 TJP2 TKFC TM2D2 TMED4 TMEM119 TMEM123 TMEM127 TMEM134 TMEM161A TMEM165 TMEM167A TMEM168 TMEM181 TMEM184B TMEM205 TMEM219 TMEM222 TMEM230 TMEM243 TMEM259 TMEM267 TMEM45B TMEM47 TMEM50B TMEM51 TMEM54 TMEM63A TMEM63B TMEM87A TMEM87B TMEM9 TMEM94 TMEM9B TMOD2 TMOD3 TMPO TMPRSS11E TMSB10 TMX4 TNFRSF10B TNFSF13B TNFSF9 TNPO1 TOLLIP TOM1 TOM1L1 TOM1L2 TOMM34 TP53I3 TPD52L1 TPM1 TPMT TPP1 TPRG1L TPT1 TRAPPC1 TRAPPC10 TRAPPC12 TRAPPC2 TRAPPC2L TRAPPC3 TRAPPC4 TRAPPC5 TRAPPC6B TRAPPC8 TRAPPC9 TRHDE TRIM10 TRIM25 TRIM29 TRIM4 TRIOBP TRIP10 TRIP6 TRMT112 TRMT61A TRNT1 TRPM4 TSG101 TSLIG1 TSLIG3A TSNAX TSPAN13 TSPAN6 TTC1 TTC39C TTLL12 TUBB4B TUBB6 TUBE1 TUBG1 TUBGCP2 TUBGCP3 TUBGCP4 TUBGCP6 TVP23C TWF1 TWF2 TXLNA TXLNG TXNDC17 TXNL4A U2AF1 U2AF2 UAP1 UAP1L1 UBA3 UBA6 UBAP2L UBE2A UBE2D3 UBE2G1 UBE2H UBE2I UBE2K UBE2M UBE2N UBE2O UBE2R2 UBE2V1 UBE2Z UBE4B UBFD1 UBIAD1 UBL4A UBLCP1 UBQLN1 UBQLN4 UBR4 UBXN1 UCHL3 UCHL5 UEVLD UFC1 UFD1 UFM1 UGDH ULBP2 ULBP3 UMPS UNC119B UNC45A UPF1 UPF2 UPF3B URM1 UROD USP12 USP14 USP15 USP22 USP32 USP47 USP7 USP8 USP9X USP9Y UTRN UXT VAC14 VAMP2 VAMP4 VAMP5 VAMP8 VARS1 VASN VAV2 VBP1 VIPAS39 VPS11 VPS13A VPS13C VPS16 VPS18 VPS26B VPS26C VPS28 VPS29 VPS33A VPS33B VPS35L VPS36 VPS45 VPS4A VPS50 VPS51 VPS52 VPS53 VSIG10 VSIR VTI1A VTI1B VTN WASF2 WASHC1 WASHC2A WASHC2C WASHC3 WASHC4 WASHC5 WASL WBP11 WBP2 WDFY1 WDR11 WDR13 WDR20 WDR45B WDR48 WDR77 WIPF2 WLS WWC2 XPNPEP1 XPNPEP3 XPO6 XPOT XRN1 YARS1 YBX3 YIF1A YIF1B YIPF1 YIPF3 YIPF4 YIPF6 YTHDF2 YTHDF3 ZC3H15 ZDHHC12 ZDHHC13 ZDHHC17 ZDHHC20 ZDHHC21 ZDHHC3 ZDHHC7 ZFPL1 ZFYVE16 ZFYVE19 ZMAT2 ZMIZ2 ZNF154 ZNF207 ZNF598 ZNF706 ZPR1 ZW10 ZWILCH ZYX

Column: jvi.00829-25-s0003.xlsx-Supplementary_table_3D-Unnamed_4
Genes (124): ADGRA2 ADGRL2 APOE ATL3 BDH2 BTN2A1 BTN3A2 CAPN5 CD200 CD248 CD36 CD68 CD99 CHRM2 CLMP CMBL CNN1 CNRIP1 COL1A1 CPM CRYAB CYB5R2 CYGB DAB2 DBN1 DCBLD1 DCBLD2 DDAH2 DDR2 EFHD1 EFNB2 ELMO2 ENPP1 ENTPD1 EPB41L3 FAT1 FAT4 FBLN1 FHL1 FILIP1 FTL GGT5 GGT7 GLIPR1 GLIPR2 GLT8D2 GNB4 GPR176 GSTM2 HACD4 HACL2 ICAM5 ICOSLG ILK ITGA8 KHDRBS3 LAMA4 LMCD1 LRRC15 LRRC32 LRRN4CL MAP1B MAP1LC3A MGLL MGST1 MMP2 MPRIP MRGPRF NECTIN3 NEXN NFASC NIPSNAP3A NOTCH2 NPR2 OXTR PALM2AKAP2 PAM PCNX3 PGAP6 PIP4K2A PLCD3 PLEKHO2 PLXNB1 PPFIBP1 PPP1R18 PTPRG PTPRK PTPRM PZP QPRT RAI14 S1PR2 SAE1 SAGE1 SGCB SGCD SGCE SH3KBP1 SHISA4 SIRPA SLC1A1 SLC2A10 SLC2A13 SLC38A12 SLC46A3 SLC4A2 SLC9A7 SNTB1 SNX18 SOAT1 SORT1 SPICE1 SV2A SYPL2 TENM3 TFPI TMEM119 TMEM47 TMEM94 TNFRSF10B TRIOBP TRPM4 VAMP5 VASN

Column: jvi.00829-25-s0003.xlsx-Supplementary_table_3D-Unnamed_11
Genes (125): ADGRA2 ADGRL2 APOE ATL3 BDH2 BTN2A1 BTN3A2 CAPN5 CD200 CD248 CD36 CD68 CD99 CHRM2 CLMP CMBL CNN1 CNRIP1 COL1A1 CPM CRYAB CYB5R2 CYGB DAB2 DBN1 DCBLD1 DCBLD2 DDAH2 DDR2 EFHD1 EFNB2 ELMO2 ENPP1 ENTPD1 EPB41L3 ERLIN1 FAT1 FAT4 FBLN1 FHL1 FILIP1 FTL GGT5 GGT7 GLIPR1 GLIPR2 GLT8D2 GNB4 GPR176 GSTM2 HACD4 HACL2 ICAM5 ICOSLG ILK ITGA8 KHDRBS3 LAMA4 LMCD1 LRRC15 LRRC32 LRRN4CL MAP1B MAP1LC3A MGLL MGST1 MMP2 MPRIP MRGPRF NECTIN3 NEXN NFASC NIPSNAP3A NOTCH2 NPR2 OXTR PALM2AKAP2 PAM PCNX3 PGAP6 PIP4K2A PLCD3 PLEKHO2 PLXNB1 PPFIBP1 PPP1R18 PTPRG PTPRK PTPRM PZP QPRT RAI14 S1PR2 SAE1 SAGE1 SGCB SGCD SGCE SH3KBP1 SHISA4 SIRPA SLC1A1 SLC2A10 SLC2A13 SLC38A12 SLC46A3 SLC4A2 SLC9A7 SNTB1 SNX18 SOAT1 SORT1 SPICE1 SV2A SYPL2 TENM3 TFPI TMEM119 TMEM47 TMEM94 TNFRSF10B TRIOBP TRPM4 VAMP5 VASN
